Gene lists read by software from the paper's tables and supplementary files (Rummagene). Names were converted to human gene symbols, whatever the organism studied; row order is not kept.

Genes (6): C2 C7 C4A C6 C5 C3
Column: sensors-21-07424.nxml--NO
Caption: Figure 1 and **Table 2**  Actions of the driversC0C1C2C3C4C5C6C7

Paper: PMC8588220
